Source: Rummagene, which extracts columns of genes from supplementary tables. Genes are given as human symbols even where the study used another organism, and not in the table's order.

Genes (882): ABCG1 ABHD2 ABI2 ABR ACOT7 ACP5 ACSM3 ACTA2 ACTN4 ACTR3B ACVR1 ACVR2B ADCY3 ADCY9 ADGRE2 ADPRM ADRB2 ADSS2 AEBP1 AGO4 AGPAT2 AGPAT5 AGPS AGR2 AGTPBP1 AIF1 AJAP1 AK2 AK4 AK5 AKAP7 AKR1C3 ALG9 AMD1 ANGPT1 ANKRD28 ANKS1A ANO10 ANPEP ANTXR2 ANXA2R ANXA4 APH1B APLP2 APMAP AQP3 ARHGAP21 ARHGAP22 ARHGAP25 ARHGEF6 ARL15 ARL4C ARL6IP5 ARNT ARRB1 ASMTL ASXL2 ATP10A ATP1B1 ATP6AP1 ATP6AP2 ATP6V0A2 ATP6V0E1 ATP8A2 ATP8B4 ATRN AUTS2 AZI2 BABAM2 BACE2 BAG3 BCAP31 BCAS4 BCKDK BCL11B BCL2 BCL2L13 BCL3 BCR BDNF BNIP3 BTG3 BTK BUB3 C11orf24 C12orf57 C12orf75 C1orf162 C2CD2 C6orf89 C9orf40 CABLES1 CAMK2D CAMK2G CAMK4 CAND1 CAPN3 CARD8 CCDC167 CCNA1 CCND2 CCNH CCNY CD109 CD164 CD1B CD1E CD247 CD28 CD34 CD3D CD3E CD3G CD44 CD5 CD55 CD6 CD74 CD8A CD9 CDC25B CDC50A CDIP1 CDKN2A CDR2 CDYL CEBPA CENPO CEP85L CERK CERS6 CHD1 CHI3L2 CHKA CHMP6 CHRNA3 CHST11 CHST2 CIITA CLCC1 CLEC16A CLEC5A CLIP2 CLMN CLN8 CMTM4 COBLL1 COL23A1 COL24A1 COMT COQ2 COQ8A CPA3 CPEB4 CPPED1 CR2 CRAT CREB3L4 CREG1 CRIM1 CRY1 CRYZL1 CSN1S1 CSRP2 CTHRC1 CTNNBIP1 CTNS CTSA CTSB CTSF CTSO CTSS CUL1 CXCL12 CXCL2 CYB561 CYB5R1 CYB5R4 CYBRD1 CYP2U1 CYRIA CYTH4 CYTIP DCLRE1B DDOST DDX19B DDX39A DEPTOR DFFB DGCR2 DGLUCY DHRS11 DHRS3 DHRS7 DHTKD1 DIAPH2 DIPK1A DNAJC1 DNAJC9 DNASE1L1 DNM1 DNM1L DOCK11 DOCK9 DOK1 DOK3 DOK4 DPAGT1 DPEP2 DRAM1 DRAM2 DRC7 DSE DTX3 DUSP16 DUSP23 DUSP3 DUSP5 DYNLT1 EAF2 EDEM2 EEF1A2 EFCAB14 EFHC2 EFNA1 EGFL7 EGR3 EHD3 EIF3H EIF4G3 ELK3 ELMO1 ELOVL4 ELOVL5 EMP1 ENG ENTPD4 EPB41L2 EPHB4 EPM2AIP1 EPS15 ERLIN1 ERMP1 ETS1 ETV3 ETV6 EVL EXT2 F11R F2RL1 FAAH FAH FAM169A FAM216A FAM219B FAM234A FARSA FAT1 FBRSL1 FCER1A FCGBP FCGR2A FCHSD2 FES FGFR1 FKBP5 FLI1 FLNB FLOT1 FLT3 FNDC3B FOS FOSL1 FOSL2 FRMD8 FRY FTH1 FUT7 FXYD2 FXYD5 FYN FZD6 G6PD GAL3ST4 GALNT1 GALNT10 GALNT11 GANAB GATA2 GATA3 GATM GCNT1 GGA2 GIMAP6 GIMAP7 GJA1 GLA GLB1 GLIPR1 GLUL GM2A GMIP GNA12 GNAI1 GNG7 GNS GPN3 GPR171 GPRASP1 GPX1 GRAMD4 GRK5 GRN GSN GSTK1 GUCY1A1 GUCY1B1 GUK1 GXYLT2 GYPC GYS1 H2AC6 H2AJ H2BC12 H2BC21 H2BW2 HACD4 HAL HDAC4 HDDC2 HDGFL3 HEATR5B HEBP1 HEG1 HES1 HEXA HEXB HGF HHEX HIP1 HIPK3 HIRA HK2 HLA-DMA HLA-DMB HLA-DOA HLA-DPA1 HLA-DPB1 HLA-DQB1 HLA-DRA HMGXB4 HOPX HSD17B11 HTATIP2 ICAM4 ICOS ICOSLG IDS IFFO2 IFNB1 IKZF1 IL10 IL13RA1 IL18 IL3RA IL6R IMPA2 IMPACT INHBA INKA1 INPP4B INPP5D INSR IQGAP2 IRAG2 IRF2BP2 IRF7 ITGA6 ITGA9 ITK ITM2C ITPR1 JAK2 JMJD6 JUP KANK1 KANK2 KCNA3 KCNAB1 KCNAB2 KDM1B KDM4B KIAA0513 KIAA0930 KIT KLHDC7B KLHL21 KLHL6 KRT10 LACTB2 LAMP1 LAMP2 LAPTM4A LAPTM5 LARP4B LAT LAT2 LCK LEF1 LGALS1 LGALS12 LGALS8 LHFPL2 LHX6 LIG4 LILRA2 LIPA LMO2 LMTK2 LPAR6 LPGAT1 LRRC28 LRRK1 LSP1 LST1 LTB4R LTBR LUC7L3 LXN LY75 LY86 LYL1 M6PR MACROH2A1 MAFF MAL MAML3 MAN1A1 MAN2A2 MAN2B1 MAN2B2 MANBA MAP3K8 MAP3K9 MAP7 MAST3 MATK MB21D2 MBOAT7 MBP MCL1 MCOLN1 MCUB MED12 MED16 MED21 MEF2C MEGF6 MEX3B MFSD1 MGLL MGRN1 MILR1 MLC1 MLXIP MMD MMP28 MN1 MNMIP1 MOB3B MPG MRPL57 MS4A4A MTA3 MTCH1 MTURN MYH10 MYLIP NABP1 NACC2 NAGA NANS NCF4 NCK1 NCOA3 NCOA4 NCOA7 NDEL1 NDFIP2 NECTIN2 NEDD1 NEDD4 NEGR1 NEK3 NEK5 NFE2 NFIC NFIL3 NIPAL3 NLGN4X NLRP3 NME3 NME7 NMNAT3 NMT2 NOL7 NPC2 NPR3 NPW NR1H3 NR4A1 NRARP NREP NRGN NSG1 NSMF NUDT16L1 NUDT7 NUP50 NXT2 NYNRIN OGN OLFML2B OLIG1 ORAI3 ORC6 OSBPL5 P2RX1 P2RY8 PAIP1 PALLD PALM PANX2 PARD3 PARP4 PBK PCDH9 PCGF5 PCMTD1 PCNX2 PCSK5 PCYOX1L PDE4B PDGFC PDIA3 PDK1 PECAM1 PELO PEX2 PGAP1 PGAP6 PHACTR1 PIGK PIK3C3 PIK3CB PIK3CD PIM2 PIM3 PIWIL4 PKIA PLAGL1 PLAUR PLCD3 PLCG1 PLCG2 PLCL1 PLD3 PLD4 PLIN3 PLK4 PLTP PLXNC1 PNKD POLR1E POU2AF1 PPA1 PPARGC1B PPFIA1 PPM1F PPP1CC PPP1R11 PPP3CA PRAG1 PRAM1 PRCP PRKAG2 PRKCA PRKCB PRKCZ PRMT2IP PRODH PROM1 PROSER2 PRR5L PRTFDC1 PSTPIP2 PTDSS1 PTGER2 PTGER4 PTGS1 PTGS2 PTH2R PTPRD PTTG1IP PVRIG PXK PYCARD PYGL QKI QTGAL QTMAN RAB11FIP2 RAB15 RAB17 RAB34 RAB40B RAB40C RAB8A RABGAP1 RAI1 RALB RALGAPA2 RALGDS RAMP1 RANBP2 RAPGEF5 RASD1 RASGEF1A RASGRP1 RASSF2 RAVER2 RBBP6 RBKS RBM47 RBPMS RCBTB2 REPS2 RETREG2 RGPD2 RGS18 RHBDF1 RHBDF2 RHOQ RIMKLB RIN3 RIPK2 RNF130 RNF150 RNF24 RNFT1 RORA RPL31 RPN1 RPP40 RPS6KA1 RPS6KA2 RPS6KC1 RRAS2 RRBP1 RSRC1 RUFY1 RUFY3 RXRA SAP30L SAR1A SCAMP4 SCARB1 SDF4 SELENOW SERINC3 SERPINB1 SERPINB6 SETD3 SETD9 SETDB2 SFXN1 SFXN3 SGCB SGK3 SH2D1A SH3BP5 SHANK3 SHISA2 SHOX2 SIAE SIK1 SIL1 SIPA1 SIPA1L3 SIRPA SIT1 SIVA1 SLC10A3 SLC12A7 SLC15A2 SLC16A1 SLC16A5 SLC17A9 SLC1A4 SLC22A4 SLC25A30 SLC27A1 SLC27A2 SLC2A3 SLC2A5 SLC30A4 SLC31A2 SLC35D2 SLC37A1 SLC37A3 SLC43A1 SLC48A1 SLC4A4 SLC5A3 SLC66A3 SLC7A5 SLC9A1 SLC9A7 SLC9D1 SLFN5 SMARCA2 SMIM3 SMPD1 SMYD2 SNAP23 SNAP29 SNTB1 SNTB2 SORL1 SP110 SPARC SPART SPATC1L SPI1 SPINK2 SPOCK2 SPOPL SPP1 SPPL2B SPTBN1 SPTLC2 SREK1 SRPK2 SRSF5 SRSF8 SSH1 SSH3 ST18 ST3GAL1 STARD4 STARD9 STIL STK10 STK32B STK4 STX3 STX4 STX7 STYXL1 SUCLG2 SUCNR1 SUN1 SUSD1 SUSD4 SWAP70 SYK SYNE2 SYNGR1 SYNGR2 SYTL2 TAF1D TALDO1 TANC1 TAOK3 TBC1D16 TBC1D9B TBXAS1 TCF4 TCF7 TCTN3 TEC TECPR2 TENT5A TERF2 TERT TFEC TGFB1 TGFB1I1 TGFBRAP1 TGIF1 THUMPD2 TIAM1 TICAM1 TIFA TIPE1 TM4SF19 TMBIM1 TMED9 TMEM131L TMEM205 TMEM220 TMEM263 TMEM268 TMEM50B TMLHE TMT1A TNFAIP6 TNFAIP8 TNFRSF1A TNFSF13 TNFSF13B TNS3 TOR1B TPCN1 TPP1 TPRG1L TPST2 TRAT1 TRIB2 TRMT1 TRPM2 TSEN15 TSEN34 TSPAN13 TSPAN31 TSPAN33 TSPYL4 TTF1 UAP1L1 UBASH3A UBE2F UBE2W UBE4B UNC13B USP1 UTP6 VAMP4 VAMP8 VANGL1 VCAM1 VCL VPS35L VPS41 VSIR VWA5A VWF WASHC4 WDR45B WT1 XBP1 XYLT1 YES1 YTHDC2 ZAP70 ZBTB4 ZC2HC1B ZCCHC14 ZCCHC7 ZEB2 ZER1 ZFP36 ZFTA ZMAT3 ZMIZ1 ZNF101 ZNF165 ZNF185 ZNF232 ZNF286A ZNF385D ZNF467 ZNF516 ZNF567 ZNF652 ZNF680 ZNF682 ZNF706 ZNF736 ZNF738 ZNF829 ZPR1 ZYX
Column: 13045_2016_324_MOESM2_ESM.xlsx-Fransecky_et_al_Supp_Table_1-Gene_Symbol

Paper: PMC5034449
